Gene lists read by software from the paper's tables and supplementary files (Rummagene). Names were converted to human gene symbols, whatever the organism studied; row order is not kept.

Genes (8): CARD8 CCL2 CXCL1 CXCL8 GAPDH IL6 NLRP3 USP21
Column: ol-12-06-4531.nxml--Gene_name
Caption: primers and 10 µl SYBR Green (Bio-Rad Laboratories, Inc.). Primer sequences are presented in **Table I**  Reverse transcription-qPCR primer sequencesGAPDHUSP21IL8CARD8CCL2IL6CXCL1NLRP3NFKB1A

Paper: PMC5228564
